Paper: PMC12563873
Gene lists read by software from the paper's tables and supplementary files (Rummagene). Names were converted to human gene symbols, whatever the organism studied; row order is not kept.

Column: ijms-26-10062.nxml-Table_1-Gene
Genes (6): BDNF GAPDH NGF NTF3 NTF4 PPIC
